Source: Rummagene, which extracts columns of genes from supplementary tables. Genes are given as human symbols even where the study used another organism, and not in the table's order.

Genes (1396): AARS1, ABCC1, ABCC3, ABCC4, ABCD3, ABCE1, ABCG1, ABI1, ABL2, ABLIM3, ABTB3, ACACA, ACADL, ACAT1, ACAT2, ACLY, ACO1, ACO2, ACOT7, ACSL1, ACSL4, ACTA1, ACTB, ACTN1, ACVR1, ADA2, ADAM17, ADAM9, ADAMTS2, ADAR, ADGRB3, ADGRD1, ADH1C, ADK, ADM, ADRM1, ADSL, ADSS2, AEN, AFF4, AGRN, AGT, AHCY, AHNAK2, AHR, AIG1, AIMP1, AKAP1, AKAP12, AKR1B1, AKT3, ALCAM, ALDH1A1, ALDH1A3, ALDH2, ALDH4A1, ALDH7A1, ALDH9A1, ALG3, ALYREF, AMFR, AMPD3, AMPH, ANGPTL1, ANK3, ANKFY1, ANKRD1, ANKRD22, ANKS1A, ANLN, ANOS1, ANP32A, ANXA1, ANXA5, ANXA7, AP1S2, AP3M2, APBB2, APOB, APOD, APP, AQP9, ARFGAP3, ARG2, ARHGAP21, ARHGAP25, ARHGAP26, ARHGDIA, ARHGEF3, ARID1B, ARL6, ARL6IP1, ARL6IP5, ARMC1, ASB2, ASCC2, ASNS, ASPA, ATG7, ATP10A, ATP13A3, ATP1B3, ATP2A2, ATP2B1, ATP2B2, ATP5PO, ATP6AP2, ATP6V0B, ATP6V0C, ATP6V0D1, ATP6V1A, ATP6V1B2, ATP9B, ATXN10, ATXN7, AVEN, AZI2, B2M, B4GALT1, B4GALT5, BAG1, BAK1, BCKDHA, BCL11A, BCL2A1, BCL2L13, BCL6, BCLAF1, BCR, BHLHE40, BID, BIRC2, BLNK, BLVRA, BLZF1, BMAL1, BMP3, BNIP1, BPGM, BRCA1, BRD2, BRD3, BRF2, BSG, BTG1, BTG2, BUB1, BUD31, BZW1, C1R, C1S, C3, C3AR1, C4BPA, C4orf33, CALCOCO2, CALD1, CALHM6, CALM1, CALM3, CAMK2B, CAMK2G, CAMLG, CANX, CAPN2, CAPRIN1, CAPZA1, CASP1, CASP10, CASP7, CASP8, CASP8AP2, CAV1, CAV2, CBFB, CBR1, CBX1, CBX3, CCAR1, CCDC92, CCK, CCL19, CCL20, CCL4, CCL5, CCN1, CCN2, CCNA1, CCNA2, CCND1, CCND2, CCND3, CCNF, CCNH, CCR5, CCR7, CCR9, CCT2, CCT6A, CCT8, CD164, CD200, CD274, CD300A, CD36, CD38, CD40, CD40LG, CD44, CD47, CD74, CD80, CD81, CD86, CD9, CD93, CD99, CDC123, CDC16, CDC20, CDC27, CDC5L, CDC7, CDC73, CDH13, CDH2, CDH5, CDK17, CDK9, CDKL5, CDKN2B, CDV3, CEBPB, CEBPZ, CES1, CETN2, CFH, CFI, CFLAR, CGRRF1, CHD4, CHIC1, CHKA, CHMP4B, CHMP5, CHRNA4, CHRNB2, CKAP5, CKB, CLDN1, CLDN2, CLDN5, CLDND1, CLNS1A, CLTA, CLTC, CLTCL1, CMTM6, CMTM7, CMTR1, COL11A1, COL16A1, COL3A1, COL4A1, COL4A2, COL6A3, COMMD1, COMMD3, COMP, COMT, COPS2, COPS5, COQ8A, COX5A, COX7C, COXFA4L3, CP, CPSF4, CPT1A, CREB3, CREB3L3, CRP, CRY1, CRYAB, CRYM, CSDE1, CSF1R, CSF2RB, CSF3, CSF3R, CSNK1A1, CSNK1D, CSRNP1, CSRP1, CSRP3, CTCF, CTH, CTR9, CTSA, CTSH, CTSK, CTSS, CTTN, CX3CL1, CXCL8, CXCR2, CXCR4, CXXC5, CYBB, CYCS, CYP1B1, CYP27A1, CYP2J2, CYP51A1, CYTH1, DARS1, DBN1, DBT, DCP1A, DCTN1, DCUN1D4, DDB2, DDX1, DDX10, DDX17, DDX18, DDX19B, DDX3X, DDX52, DEDD, DEFB1, DEGS1, DEK, DFFA, DHCR24, DHFR, DIO2, DMXL1, DNAJA1, DNAJC2, DNAJC7, DPM1, DPT, DR1, DRG1, DSP, DSTN, DTX3L, DUSP1, DUSP10, DUSP3, DUSP5, DUSP6, DYNLT1, DYRK1A, E2F3, E2F4, E2F6, ECE1, ECI1, EDC4, EDEM1, EDEM2, EDN1, EDN3, EEF1A1, EEF1B2, EEF1D, EFCAB6, EFR3A, EGFR, EGR1, EHHADH, EIF1, EIF1AY, EIF2A, EIF2AK2, EIF2S1, EIF2S2, EIF2S3, EIF3A, EIF3D, EIF3E, EIF3G, EIF4A3, EIF4G1, EIF4G2, EIF5, EIF5B, ELAVL1, ELAVL2, ELF1, ELK3, ELK4, ELN, EMP2, ENAH, ENG, ENO1, ENO2, ENPP1, EPAS1, EPB41, EPB41L3, EPHA2, EPHA4, EPHB2, EPRS1, EPS15, EPS8, EPSTI1, ERCC4, EREG, ERH, ERLIN1, ERLIN2, ERRFI1, ETFA, ETS2, ETV4, ETV5, ETV6, ETV7, EVPL, EWSR1, EXOSC9, EXT1, EXTL2, F2RL2, F8, FABP1, FABP5, FABP7, FADD, FAH, FAM241A, FAM3C, FANCC, FAS, FASLG, FASN, FBN1, FBN2, FBXO21, FBXO39, FBXW11, FCER1G, FCN2, FDPS, FERMT2, FEZ1, FGF2, FGF3, FGFBP2, FGG, FGL2, FHIT, FKBP1B, FKBP4, FKBP5, FLT1, FMR1, FN1, FNBP4, FNDC3B, FNDC4, FOS, FOXA2, FOXF1, FOXG1, FST, FTH1, FUBP1, FXR1, G0S2, GABRA3, GADD45A, GADD45B, GAK, GAL3ST1, GALNT1, GALNT2, GAPDH, GATA6, GBP6, GCG, GCH1, GCK, GCLC, GCLM, GCSH, GDF5, GEM, GEMIN8, GGA1, GINS1, GJA4, GK, GLG1, GLI1, GLI2, GLIPR1, GLIPR2, GLMN, GLO1, GLRX, GLUD1, GLUL, GMFB, GMPR, GNA13, GNAI1, GNAZ, GNB1, GNG10, GNL2, GOLGA3, GOLGA7, GPATCH11, GPI, GPR37, GPS1, GRB2, GRM8, GSTO1, GSTZ1, GTF2H1, GTPBP1, GTPBP2, GUSB, GYG1, GYS2, H2AC20, H3-3B, HADH, HADHA, HADHB, HBE1, HBEGF, HCRT, HDAC1, HDC, HDLBP, HEG1, HELZ2, HESX1, HEXB, HEY1, HIC1, HIF1A, HIRA, HK1, HK2, HMGA1, HMGA2, HMGB1, HMGB2, HMGCR, HMGN1, HMGN2, HMGN3, HMMR, HMOX1, HNF1A, HNMT, HNRNPA2B1, HNRNPK, HNRNPU, HOPX, HOXA4, HOXB7, HPRT1, HPS5, HPSE, HSD11B1, HSF1, HSP90AA1, HSPA4, HSPA8, HSPB2, HSPD1, HSPE1, HYOU1, IAPP, IARS1, ID3, IDI1, IFI35, IFIH1, IFIT5, IFNAR1, IFNAR2, IFNG, IFNGR1, IFNGR2, IFNLR1, IFRD1, IFT38, IGF2, IGFBP2, IGFBP3, IGFBP4, IGHMBP2, IKZF3, IL10, IL10RB, IL12A, IL12RB2, IL13, IL13RA1, IL15, IL16, IL17RA, IL18, IL1B, IL1R2, IL20RA, IL22, IL2RA, IL3, IL33R, IL4, IL5, IL6, IL6ST, IL7, IL7R, ILK, INHBA, INO80, INPP4B, INPP5A, INPP5D, INPP5E, IP6K2, IQGAP1, IRF1, IRF2, IRF4, IRF5, IRF7, IRF8, ISG20L2, ITGA3, ITGAV, ITGB1, ITGB2, ITGB5, ITGB6, ITGB8, ITK, ITPR1, JADE2, JAG1, JAK1, JAK2, JUN, KCTD14, KDELR2, KDM4A, KIAA1217, KIF11, KIF1A, KIF9, KIFC1, KIFC3, KLF11, KLF5, KMO, KPNA2, KPNA4, KRAS, KRT14, KRT4, KRT5, KRT8, KYAT1, LACTB, LAG3, LAMB1, LAMP1, LAMP2, LAMP3, LAP3, LAPTM4B, LARGE1, LARP4B, LARS2, LCAT, LCOR, LCP1, LDHB, LEPR, LGALS3, LGMN, LIFR, LIG3, LIMK2, LIPA, LMNB2, LMO2, LPGAT1, LPIN2, LPL, LPP, LRP4, LTBP2, LTC4S, LTK, LY6E, LY96, LYZ, MAD2L1BP, MAFB, MAFF, MAFG, MAFK, MALL, MAML1, MANSC1, MAP1A, MAP1B, MAP2K1, MAP2K2, MAP3K1, MAP3K14, MAP3K20, MAP3K5, MAP3K7CL, MAP3K8, MAPRE1, MARCKSL1, MASTL, MATR3, MBL2, MC2R, MCAM, MCFD2, MCL1, MCM3, MCM4, MCM6, MCOLN2, MCUB, ME1, MED15, MEIS2, MEOX1, MERTK, METAP2, MFAP1, MFSD12, MGP, MGST1, MGST2, MICALL2, MINPP1, MKI67, MLEC, MLF1, MLF2, MME, MMP23B, MMP9, MOV10, MPO, MPST, MRPL12, MRPL19, MRPL23, MRPL32, MRPS21, MSMO1, MST1, MSX2, MT3, MTF2, MTHFD1, MTMR3, MTREX, MTTP, MVB12B, MVP, MX1, MXD1, MYB, MYBL1, MYBL2, MYC, MYD88, MYH10, MYL1, MYLK, MYO1F, MYOF, MYOM2, N4BP1, NAE1, NAMPT, NAP1L1, NARS1, NCBP1, NCDN, NCF1, NCF2, NCOA3, NDC80, NDUFAF7, NDUFV2, NEK2, NET1, NF2, NFIL3, NFKB2, NFKBIA, NGF, NIPA2, NIPAL1, NKTR, NLRC5, NMI, NONO, NOS2, NOTCH2, NPAS2, NPM1, NR1D2, NR3C1, NR4A3, NR6A1, NRBP1, NRG1, NRIP1, NSDHL, NSF, NT5C3A, NTAQ1, NUAK2, NUB1, NUBP1, NUCLEOLIN, NUDT2, NUFIP2, NUMA1, NUP107, NUP153, NUP205, NUP214, NUP50, NUP88, NUTF2, OASL, OAT, ODC1, OGT, OPRL1, OPTN, OSMR, OTUD4, P2RY14, P2RY6, P4HA1, PABPC1, PABPC4, PAFAH1B2, PAK2, PALM2AKAP2, PARP1, PARP12, PARP4, PARVG, PASK, PAX6, PCBP2, PCCB, PCDH7, PCGF5, PCK2, PCMT1, PCNA, PCP4, PDE9A, PDGFA, PDGFRA, PDGFRL, PDIA6, PDK1, PDK4, PDLIM3, PDSS2, PECAM1, PFKFB3, PGD, PGK1, PGS1, PHF11, PHIP, PI15, PI4K2B, PIAS1, PIGH, PIGK, PIGR, PIGT, PIK3R1, PIK3R5, PITX1, PITX2, PKD1, PKN2, PKP4, PLAC8, PLCD1, PLCZ1, PLEKHO1, PLIN2, PLIN3, PLOD2, PLPP3, PLS3, PLSCR1, PLXNB2, PMCH, PML, PMM2, PMP22, PMPCB, PNN, PNPLA2, PNPT1, PNRC1, POLD3, POLG, POLR2B, POLR2C, POLR2F, POLR2H, POLR2I, POLR2K, POLR3F, PON2, PPARG, PPIB, PPID, PPM1B, PPM1K, PPP1CB, PPP1R10, PPP1R2, PPP2R2A, PPP3CA, PPT1, PRDX4, PRF1, PRIM2, PRKAA1, PRKAG1, PRKAG2, PRKAR1A, PRKCI, PRKDC, PRL, PRNP, PROCR, PRPF18, PRPF8, PRPS2, PSMA2, PSMA3, PSMA4, PSMA7, PSMB1, PSMB2, PSMC1, PSMC2, PSMC3, PSMC6, PSMD1, PSME4, PSTPIP1, PTBP3, PTCH1, PTDSS2, PTGES, PTGS2, PTP4A2, PTPN1, PTPN11, PTPN2, PTPRF, PTPRK, PTPRN2, PTPRO, PTS, PTX3, PUDP, PUF60, PUM1, PUM3, PUS1, PXK, PXYLP1, PYGL, QDPR, R3HDM1, RAB11A, RAB11B, RAB24, RAB27A, RAB28, RAB2A, RAB36, RAB40B, RAB5A, RAB7A, RAB9A, RABGAP1L, RAC2, RAD21, RALBP1, RALY, RANBP1, RAP1B, RASA3, RASA4, RB1, RB1CC1, RBBP4, RBM25, RBM5, RBM7, RBMS1, RBMS3, RBMX, RBP4, RBX1, RCAN1, RECK, RECQL, RERE, RESF1, RFC1, RFC2, RGS1, RGS14, RGS2, RHOA, RHOB, RHOG, RHOQ, RIN2, RIPK1, RIPK2, RIPOR3, RIT1, RNASEL, RNF114, RNF19B, RNF2, RNF213, RO60, RPA3, RPL21, RPL22, RPL31, RPL37A, RPL4, RPL5, RPLP0, RPLP1, RPS17, RPS23, RPS24, RPS25, RPS3, RPSA, RRAD, RREB1, RRM1, RSPH14, RTCB, RUBCN, RUNX2, RUNX3, S100A11, S100B, SAMD4A, SAMD9L, SAMHD1, SAP18, SARDH, SAT1, SBF1, SCARB2, SCD, SCG5, SCRN1, SCUBE1, SDC2, SDC4, SDCBP, SDHA, SEC23A, SELENBP1, SELENOP, SEMA3F, SEPTIN7, SEPTIN8, SERPINB1, SERPINB2, SF3A1, SFPQ, SFTPA1, SFXN4, SGCB, SGK1, SGSH, SGSM3, SH3BP2, SH3GLB1, SH3PXD2A, SIDT2, SIRPA, SIX1, SKP1, SLA, SLBP, SLC14A2, SLC16A1, SLC1A1, SLC23A2, SLC25A1, SLC25A22, SLC25A28, SLC25A3, SLC2A1, SLC2A5, SLC2A9, SLC30A1, SLC31A2, SLC3A1, SLC5A1, SLC6A6, SLC7A1, SLC7A5, SLC9A2, SLCO2A1, SMAD1, SMAD3, SMAD9, SMARCB1, SMC1B, SMC3, SMCHD1, SMTN, SMYD3, SNAP25, SNN, SNRNP200, SNRPB2, SNX10, SOCS1, SOCS2, SOCS3, SOCS7, SORD, SP2, SP3, SPEG, SPI1, SPP1, SPP2, SPSB1, SPTLC2, SQLE, SREBF1, SREBF2, SRI, SRM, SRP14, SRP9, SRSF1, SRSF2, SRSF3, SSB, SSBP1, SSBP3, SSR1, SSTR4, ST13, ST3GAL2, ST7, ST8SIA4, STAR, STARD13, STARD5, STAT1, STAT3, STAT4, STAU2, STC2, STIMATE, STMN2, STRADB, STRN, STX1A, STX8, STXBP1, STXBP3, SULT1E1, SUMO1, SUMO3, SURF1, SWI5, SYN2, TAB1, TAC1, TAF11, TAGAP, TAGLN, TAP2, TAPBP, TARBP1, TARS1, TAX1BP3, TBC1D10A, TBC1D5, TBC1D8, TBCC, TBX3, TCF4, TCF7L2, TCFL5, TCP1, TEAD1, TEAD4, TENT2, TENT5C, TERT, TF, TFAM, TFCP2, TFEC, TFIP11, TFPI, TFPI2, TFRC, TGFBI, TGFBR2, TGFBR3, TGIF1, THAP12, THBS1, THRSP, TIAL1, TIMP2, TIMP3, TIMP4, TIPARP, TK1, TLE4, TLK2, TLN1, TLR2, TLR3, TLR4, TLR5, TLR7, TM4SF1, TMED10, TMEM140, TMEM255A, TMEM268, TMEM41B, TMEM51, TNC, TNFAIP2, TNFAIP3, TNFAIP6, TNFRSF11B, TNFRSF1A, TNFRSF1B, TNFSF10, TNFSF13B, TNFSF8, TNNT2, TOGARAM1, TOMM20, TOP1, TOP2A, TOP2B, TOR3A, TP53BP1, TPM1, TPO, TPST1, TPT1, TRA2A, TRADD, TRAF1, TRAF4, TRAF5, TRAF6, TRAFD1, TRAM2, TRANK1, TRAP1, TREX1, TRIM14, TRIM25, TRIM8, TRIP12, TSC22D1, TSHB, TTC1, TTC3, TTK, TTLL4, TUB, TUBA1C, TUBA4A, TUBB, TUBB3, TXN, TYRO3, TYW2, UBA7, UBE2E1, UBE2J1, UBE2L3, UBE2N, UBE2V2, UBE3A, UBE4B, UBR4, UCHL3, UGCG, UHRF1, ULK4, UNC93B1, UNG, UPP1, UPP2, UQCRB, UQCRC1, UQCRC2, USP1, USP10, USP18, USP25, USP4, USP42, VAMP7, VAT1, VCAM1, VEGFA, VEGFC, VIP, VMP1, VNN1, VPS13D, VRK1, VSNL1, WARS1, WASF2, WDFY1, WDR31, WDR43, WHAMM, WNT7A, WNT9A, WWP1, XAF1, XG, XPNPEP3, XPO1, XRCC6, XRN1, XRN2, YARS1, YWHAE, YWHAZ, YY1, ZBTB21, ZBTB41, ZC3HAV1, ZCCHC2, ZEB1, ZFX, ZMAT5, ZNF142, ZNF143, ZNF592, ZNFX1, ZNRF3, ZYX
Column: 12864_2017_3641_MOESM2_ESM.xlsx-chIRGs-Gene_symbol
Caption: customized laboratory internal Agilent 4x44K chicken Genome microarray. Thereby we were able to identify 14**2**  Common ISGs Extensive comparative database analysis to relate known mammalian ISGs to annotated chicken genes using entries in INTERFEROME, the ISG-database, KEGG, Reactome and several publications all annotated 13,353 genes on a customized laboratory internal Agilent 4x44K chicken Genome microarray. (XLSX 339 kb)

Genes (38): ACOD1, ALB, BATF3, CMBL, CSF3, ETV1, FKBP5, FSHR, GCH1, HPS5, IFIT5, IL22, IL33R, IL4I1, IL6, KCNA1, LIPI, LYG2, MAOA, MMP1, MSC, MX1, NEFH, PDK4, PSCA, PTX3, RASD1, RPL37, SAMD9L, SEMA6D, SFTPA1, SMOC1, SNAP25, SOCS3, SPINK5, TGM4, TLR5, TULP1
Column: 12864_2017_Article_3641.nxml--Gene_symbol
Caption: Even more clear-cut is the picture for the regulated cytokines (Table **7**)  Fold expression of differentially expressed cytokines and cytokine receptors after IFN treatmentGene SymbolIL6CSF3IL22IL1BIL18IFNGCD40TNFSF8IL12BIL2IL17FTNFSF15FASIL12ATNFSF10TNFSF13BTNFSF11IL7TRAILIL1RL1IL13RA2TNFRSF8IL1R2TNFRSF11BCSF3RIL20RACSF2RBIL2RAIL23RCSF2RAIL10RBTNFRSF1BIL21RTNFRSF1AIFNGR1IL4RIL1R1IFNAR1TNFRSF13CIL7RIL10RAIL12RB2IL28RAIL1RL2IL11RA

Genes (44): CD40, CSF2RA, CSF2RB, CSF3, CSF3R, FAS, IFNAR1, IFNG, IFNGR1, IFNLR1, IL10RA, IL10RB, IL11RA, IL12A, IL12B, IL12RB2, IL13RA2, IL17F, IL18, IL1B, IL1R1, IL1R2, IL2, IL20RA, IL21R, IL22, IL23R, IL2RA, IL33R, IL36R, IL4R, IL6, IL7, IL7R, TNFRSF11B, TNFRSF13C, TNFRSF1A, TNFRSF1B, TNFRSF8, TNFSF10, TNFSF11, TNFSF13B, TNFSF15, TNFSF8
Column: 12864_2017_Article_3641.nxml--Unnamed_0

Genes (22): ACOD1, BATF3, CMBL, CSF3, ETV1, FSHR, GCH1, HPS5, IL4I1, KCNA1, LIPI, LYG2, MAOA, MMP1, NEFH, OASL, PSCA, PTX3, RPL37, SFTPA1, SPINK5, TULP1
Column: 12864_2017_3641_MOESM4_ESM.docx-0-Gene_symbol
Caption: and randomly expressed genes contained almost the same portion of ISRE and GAS elements [**4**]  Number of ISRE and/or GAS motifs in chicken genes with highest mRNA abundance after IFN injection in spleen and lung tissue. (DOCX 22 kb)

Genes (21): ACOD1, ALB, BATF3, CMBL, FKBP5, GCH1, IFIT5, IL4I1, LYG2, MAOA, MSC, OASL, RASD1, RPL37, SAMD9L, SEMA6D, SNAP25, SOCS3, SPINK5, TGM4, TLR5
Column: 12864_2017_3641_MOESM4_ESM.docx-1-Gene_symbol

Paper: PMC5371264
